Source: Rummagene, which extracts columns of genes from supplementary tables. Genes are given as human symbols even where the study used another organism, and not in the table's order.

Genes (7): ITGB1, ITGA1, ITGAV, ITGB3, ITGA5, GAPDH, ITGA2
Column: v1.xml-Table_1-Gene

Paper: PMC4198529
